Source: Rummagene, which extracts columns of genes from supplementary tables. Genes are given as human symbols even where the study used another organism, and not in the table's order.

Genes (6): ATF4 ATF6 DDIT3 GAPDH HSPA5 XBP1
Column: 41598_2023_28956_MOESM1_ESM.docx-0-Gene; 41598_2023_Article_28956.nxml--Gene
Caption: Supplementary Information 1

Paper: PMC9974957
